Gene lists read by software from the paper's tables and supplementary files (Rummagene). Names were converted to human gene symbols, whatever the organism studied; row order is not kept.

Genes (1377): A1CF, AADAC, ABCA12, ABCA13, ABCA3, ABCB1, ABCB6, ABI3BP, ABO, ABTB1, ACKR4, ACTBL2, ACY3, ACYP2, ADAM15, ADAMTS1, ADAMTS14, ADAMTS17, ADAMTS9, ADCY7, ADGRF5, ADGRG5, ADGRG6, ADH4, ADIRF, ADORA1, AFF2, AGT, AIF1L, AIFM2, AKAP12, AKAP5, AKNAD1, AKR1B10, AKR1C1, AKR1C2, AKR1C3, AKR1C4, AKT3, ALDH1A3, ALDH3A1, ALDH3B2, ALKAL2, ALPP, AMBP, AMIGO1, AMIGO2, AMPD3, ANK1, ANKK1, ANKRD1, ANKRD30BL, ANKRD35, ANKRD65, ANKRD9, ANLN, ANO3, ANO9, ANPEP, ANXA13, ANXA4, ANXA6, ANXA8, ANXA8L1, AOC1, AP1M1, AP2A2, AP3B2, APBB1IP, APC2, APCS, APLN, APLP1, APOBEC1, APOBEC3C, APOBEC3D, APOBEC3G, APOL1, AQP1, ARG2, ARHGAP11B, ARHGDIB, ARHGEF39, ARL11, ARL14, ARL9, ARMCX2, ARMH4, ARRDC2, ARSH, ARSI, ASCL2, ASGR1, ASPA, ASPM, ASRGL1, ATAD2, ATAD3C, ATAD5, ATF7IP2, ATP10A, ATP10B, ATP2B4, ATP8B2, AURKA, AURKB, AXL, B2M, B3GALNT1, B3GAT1, B3GNT5, B3GNT6, BARX2, BATF2, BBLN, BCL11A, BCL2L15, BCO1, BDKRB1, BDKRB2, BEND5, BEX1, BEX2, BEX4, BEX5, BHLHE41, BICDL2, BLM, BMERB1, BMP1, BMP4, BMP6, BMP7, BMPR1B, BNC1, BOC, BORCS6, BRCA1, BRD3OS, BRME1, BRSK2, BST1, BTBD16, BTG3, BTN3A2, BTN3A3, BTNL9, BUB1, C1QTNF1, C1R, C1orf116, C1orf122, C2CD2L, C2CD4B, C2CD4C, C4BPA, C4BPB, C5orf46, C6orf15, C9orf43, CA12, CACHD1, CACNA1B, CACNA1E, CACNA1H, CACNA2D3, CACNB1, CADM1, CADPS, CALB2, CALCOCO1, CALCRL, CAMK2N2, CANT1, CAPN13, CAPN6, CAPRIN2, CASP1, CASP10, CASR, CBFA2T3, CBLN1, CBR3, CBX7, CCBE1, CCDC107, CCDC141, CCDC15, CCDC150, CCDC169, CCDC181, CCDC188, CCDC28A, CCDC40, CCDC60, CCDC74A, CCDC8, CCDC80, CCDC88C, CCK, CCN1, CCN2, CCNA2, CCNB1, CCNB2, CCNB3, CCNE2, CCNF, CCNI2, CCRL2, CCSER1, CD109, CD163L1, CD1D, CD22, CD40, CD5, CD59, CD70, CDC25A, CDC25B, CDC42EP2, CDC45, CDC7, CDCA7, CDCA8, CDH17, CDH23, CDH26, CDH4, CDH6, CDKN1C, CDKN2A, CDKN2B, CENPE, CENPH, CENPI, CENPK, CENPM, CENPU, CENPW, CES2, CFAP263, CFAP43, CFAP44, CFH, CFHR3, CFI, CGAS, CHAF1A, CHAF1B, CHEK1, CHML, CHRFAM7A, CHRM3, CHRNA5, CHRNA7, CHRNB1, CHST11, CHST12, CHST3, CHST7, CIART, CIB2, CIDEC, CILP2, CIMAP3, CIMIP2C, CISH, CIT, CKB, CLCA4, CLDN10, CLDN9, CLDND2, CLEC11A, CLEC7A, CLIC5, CLMB, CLSTN2, CLTRN, CLU, CMKLR2, CMPK2, CNFN, CNGA1, CNTLN, CNTN1, COG6, COL13A1, COL16A1, COL6A1, COQ8A, CORO2B, COXFA4L3, CP, CPA4, CPAP, CPLX2, CPM, CPNE4, CRACR2A, CRCT1, CREB3L1, CREB3L3, CREBRF, CRELD1, CRIPTO, CRISP2, CRISP3, CRMP1, CRYBG3, CSF2RA, CSNK2B, CST2, CST4, CST5, CST6, CTNNA3, CTNND2, CTSE, CTSF, CTSS, CTXN1, CXCL17, CXCR5, CYB5R2, CYP1B1, CYP26B1, CYP2D6, CYP2S1, CYP4X1, CYSTM1, CYTIP, DACH1, DAPL1, DAPP1, DAW1, DBNDD2, DCAF12L1, DCLRE1B, DDO, DDX60, DEF6, DHFR, DIAPH3, DIRAS2, DISC1, DKK3, DLEC1, DMC1, DNA2, DNAAF3, DNAH12, DNAH2, DNAJA4, DNAJC6, DNER, DNM1, DOCK8, DPF3, DRAM1, DSCAML1, DSCC1, DSG3, DTNB, DTX2, DUOX1, DUOXA1, DUSP6, DUSP8, DYDC2, DYNC1I1, DYNC2H1, DZIP1, E2F7, E2F8, EDN3, EEF1A2, EFHC2, EFR3B, EGFL7, EGFLAM, EGFR, EGLN3, EIF2AK2, ELAPOR1, ELF5, ELFN2, ELOVL4, EMX2, ENO1, ENPP5, ENTPD3, EPHA7, EPHB6, EPHX4, EPSTI1, ERCC6L, ERICH5, ERICH6B, ERMN, ERP27, ESCO2, ESPL1, ESPN, ETFB, ETV7, EVC, EVI2B, EXO1, EXOSC9, EZH2, F12, F2, FABP1, FAM111B, FAM131B, FAM177B, FAM184A, FAM20C, FAM228A, FAM78B, FAM9C, FANCA, FANCD2, FANCG, FANCI, FAT4, FBLN5, FBXO2, FBXO32, FBXO5, FBXW10B, FCGBP, FEN1, FERMT2, FGD5, FGF14, FGF18, FGF19, FGF2, FGFR1, FGFR3, FGG, FIBCD1, FIRRM, FKBP11, FKBP2, FKBP4, FLG, FLRT2, FN3K, FNDC10, FOLH1, FOLR1, FOXC1, FOXM1, FRAT1, FREM2, FRMD3, FRMD4A, FST, FUT9, FZD10, FZD2, FZD8, GABRA2, GABRP, GAL3ST1, GALNT13, GALNT18, GAS2, GAS6, GASK1B, GATA4, GATA5, GBP1, GBP2, GC, GCNT1, GCNT2, GDPD2, GDPD4, GDPD5, GEN1, GGCT, GGT1, GIMAP2, GINS2, GJB1, GJB2, GJB4, GLIPR1, GLYATL2, GNA14, GNA15, GNAZ, GNE, GNG3, GNG7, GPR132, GPR137C, GPR160, GPR87, GPRIN3, GPX7, GRAMD1A, GRAMD2B, GRAP, GRAPL, GRB10, GRIA3, GRIN2B, GRK5, GSDMC, GSDME, GSTM2, GSTM4, GTF2IRD1, GTSE1, GUCA2A, H2AC11, H2AC6, H2BC21, H2BC26, H2BC5, H3C4, H4C5, H4C8, HACD4, HADH, HAGH, HAP1, HAVCR1, HCAR1, HCFC1R1, HCN1, HCN2, HCN4, HDAC5, HDAC9, HEBP1, HECTD2, HEG1, HELB, HELLS, HERC5, HERC6, HLA-DOB, HMSD, HOGA1, HOXB2, HOXB3, HOXB6, HOXC4, HPGD, HPGDS, HPSE, HRC, HRNR, HROB, HS3ST1, HS6ST3, HSD17B11, HSD17B2, HSD17B6, HSPB1, HTR1B, HTR3A, HTRA1, HYAL1, HYAL2, HYAL3, HYAL4, ID2, ID3, ID4, IFFO1, IFI16, IFI27, IFI44, IFI44L, IFI6, IFIH1, IFIT1, IFIT3, IFITM1, IFITM2, IFITM3, IFT172, IGF2, IGFBP5, IGFBP6, IGFBPL1, IGFL1, IGFL2, IGFL4, IGSF10, IHH, IL15, IL17RB, IL23A, IL33R, INA, INMT, INPP5D, INPP5K, INSC, INSL3, IPCEF1, IQCB1, IQGAP3, IQUB, IRAK3, IRF4, IRS2, ISG15, ISG20, ITGA2, ITGA3, ITGB3BP, ITGB5, ITGB6, ITGB8, ITIH2, IYD, JPH2, KBTBD12, KCNC3, KCND2, KCNJ15, KCNJ3, KCNK13, KCNS1, KCNU1, KCTD12, KCTD14, KIAA1217, KIAA1549, KIF11, KIF12, KIF15, KIF18A, KIF20A, KIF20B, KIF23, KIF24, KIF26B, KIF2C, KIF3A, KIF4A, KIF5C, KIFC1, KIRREL1, KISS1, KIZ, KLC3, KLF11, KLF12, KLF2, KLHL14, KLHL24, KLHL3, KLHL30, KLK10, KLK13, KLRF1, KNTC1, KRT13, KRT15, KRT16, KRT222, KRT23, KRT6B, KRT8, KRT81, KRTAP3-1, KYNU, LAMP3, LANCL3, LDHC, LDLRAD4, LDOC1, LEKR1, LENG8, LGALS2, LGALS4, LGALS9, LGI3, LGR6, LIG1, LIMCH1, LIN7A, LIN9, LIPT2, LIX1L, LMNB1, LMTK3, LPAR1, LPAR3, LPCAT4, LRIG1, LRRC19, LRRC31, LRRC4, LRRC49, LRRC73, LRRC75B, LRRCC1, LRRN1, LRRN3, LRRTM1, LTBP1, LTBP3, LUM, LURAP1, LUZP2, LXN, LY6D, LYPD5, LYRM9, M1AP, MAB21L2, MAD2L1, MAFF, MAFK, MAGED4, MAGED4B, MAGEE1, MAOA, MAP2, MAP7D3, MAPK11, MAPK4, MARCHF2, MAST4, MBOAT2, MCF2L, MCIDAS, MCM10, MCM2, MCM4, MCM5, MCM6, MCM8, MCTP1, MDGA1, MEDAG, MELK, METRN, MEX3A, MFSD2B, MGAM, MGAM2, MGAT2, MISP3, MMD, MME, MMP1, MMP15, MMP28, MMP7, MNS1, MOGAT3, MOV10, MPDZ, MPP7, MRAP2, MRPL41, MS4A8, MSLN, MSX2, MTMR2, MTSS2, MUC1, MUC13, MUC21, MUC3A, MVB12B, MX1, MX2, MYB, MYBL2, MYEOV, MYL9, MYLIP, MYO19, MYO7B, MYRIP, N4BP2, NAALADL1, NALF2, NANOS1, NAP1L2, NATD1, NAV1, NBR1, NCAM1, NCAPG, NCAPG2, NCAPH, NCF4, NCKAP5, NDC80, NDN, NDNF, NDP, NDRG4, NEIL3, NEK2, NEMP2, NEXN, NFAM1, NFATC2, NFKBIZ, NHERF4, NIBAN1, NICOL1, NID2, NKX3-1, NMB, NMI, NMNAT2, NOD1, NOTCH1, NOTCH3, NOTUM, NOX1, NPC1L1, NPFFR1, NPL, NPM2, NPPB, NPTX2, NQO1, NR0B2, NR2F1, NRARP, NREP, NRG2, NRG3, NRM, NRN1, NT5E, NTSR1, NUDT11, NUDT4, NUF2, NUMBL, OAF, OAS1, OAS2, OAS3, OASL, ODAM, OLFM1, OR2C1, ORC1, OTC, P2RX5, P2RX6, P2RY2, PADI1, PADI2, PAH, PALLD, PAPLN, PAQR5, PARP14, PARP15, PARP9, PATL2, PAX2, PAX9, PBXIP1, PCDHA10, PCDHA3, PCDHB11, PCDHB13, PCDHB14, PCDHB15, PCDHB6, PCDHB7, PCDHGA1, PCDHGA11, PCDHGC4, PCLAF, PCNA, PCSK1N, PCSK6, PDE3A, PDE4A, PDGFD, PDK4, PDLIM4, PDZD7, PDZK1, PDZRN3, PEAR1, PER2, PGBD2, PGGHG, PHEX, PHF11, PHGR1, PI3, PID1, PIK3AP1, PIK3R3, PIMREG, PINK1, PIP5KL1, PIR, PKDCC, PKN3, PLA1A, PLA2G10, PLA2G3, PLA2G4A, PLA2G4F, PLA2G6, PLAAT2, PLAAT4, PLAAT5, PLAC9, PLBD1, PLCB1, PLCB4, PLCD3, PLCH1, PLD1, PLD6, PLEKHA4, PLEKHB1, PLEKHG1, PLEKHG7, PLEKHH2, PLEKHS1, PLK1, PLK4, PLPP4, PLTP, PLXDC2, PMCH, PNPLA2, POC1B-GALNT4, POLD4, POLE, POLE2, POLE4, PON3, POU2F3, POU6F2, PPBP, PPEF1, PPM1J, PPP1R16B, PPP1R1B, PPP2R2A, PRAF2, PRC1, PRDM1, PRDM16, PRDM5, PRIM1, PROM1, PRR5L, PRRT3, PRSS33, PRSS50, PRTFDC1, PSAPL1, PSG3, PSTPIP2, PTAFR, PTCHD4, PTGER4, PTGES, PTP4A3, PTPN20, PTPN22, PTPRB, PTPRD, PTPRR, PTTG1IP, RAB27A, RAB6B, RAD51, RAD51AP1, RAD54B, RAET1L, RAI2, RAP1GAP, RAPGEF3, RAPGEF4, RARRES1, RASA4, RASGEF1B, RASGRP1, RASGRP3, RASIP1, RASL10B, RASSF2, RASSF6, RASSF8, RBL1, RBP2, RCAN2, REG4, RELN, REN, RERG, REXO5, RFC3, RFC4, RGCC, RGS2, RGS5, RGS7, RHBDD2, RHOBTB1, RIMS2, RLN2, RMI1, RNASE1, RNASEH2A, RNASEH2B, RNASET2, RNF112, RNF152, RNF183, RNF213, RNF217, RPE65, RPS25, RRAGD, RRM1, RSAD2, RSPH1, RTKN2, RTL8C, RTN2, S100A4, S1PR1, S1PR2, SAA2, SALL1, SALL4, SAMD3, SAMD4A, SAMD5, SAMD9, SAMD9L, SAMHD1, SASS6, SATB2, SAXO5, SCGB3A1, SCN8A, SCNN1A, SDC1, SDC2, SDK2, SECTM1, SELENOM, SELP, SELPLG, SEMA3E, SEMA3F, SEMA4F, SEMA6A, SEMG1, SERPINA4, SERPINA5, SERPINB5, SERPINE1, SERPING1, SETBP1, SFRP1, SFRP5, SFTPA2, SFXN2, SGO1, SGO2, SGSH, SH3BP1, SH3GL2, SHF, SHH, SHISA2, SHISAL2A, SIDT1, SIRPA, SKA1, SLAMF7, SLC10A2, SLC13A3, SLC14A1, SLC15A2, SLC16A4, SLC16A5, SLC16A7, SLC22A17, SLC26A11, SLC26A8, SLC26A9, SLC29A3, SLC2A6, SLC2A9, SLC33A2, SLC38A5, SLC39A8, SLC41A2, SLC43A3, SLC45A1, SLC47A1, SLC48A1, SLC68A1, SLC6A11, SLC6A14, SLC6A19, SLC6A20, SLC6A8, SLC7A8, SLCO2B1, SLCO4C1, SLFN12, SLFN13, SLITRK6, SLPI, SMAD6, SMC2, SMIM10, SMIM10L2B, SMPD1, SNCG, SOBP, SORBS3, SOSTDC1, SOWAHA, SP110, SPAG5, SPARCL1, SPIN4, SPINK13, SPNS3, SPON1, SPRR1B, SPTB, SPTBN2, SRPX2, SRSF12, SSC5D, SSTR2, SSTR5, ST3GAL1, ST3GAL5, ST6GAL2, ST6GALNAC3, ST8SIA3, STEAP1, STEAP4, STIL, STING1, STK32A, STK32B, STMN2, STOM, STX19, SUSD4, SVEP1, SYBU, SYCE3, SYCP2, SYNE3, SYNPR, SYT12, SYT9, TACC3, TACSTD2, TAGLN, TAP1, TAP2, TBC1D31, TBC1D32, TBCD, TBKBP1, TBX18, TCN2, TEAD2, TENM4, TEPSIN, TESMIN, TET1, TEX15, TF, TFAP2C, TFCP2L1, TFF2, TFF3, TFPI2, TFR2, TGFA, TGM3, THBD, THBS2, THEM5, TICRR, TIFA, TIMP2, TIMP3, TINAGL1, TK1, TLCD5, TLL2, TLN2, TLR1, TLR2, TLR3, TLR4, TLR6, TM4SF1, TM4SF18, TM4SF4, TM4SF5, TM6SF2, TM7SF2, TMED9, TMEM117, TMEM131L, TMEM132A, TMEM132B, TMEM150B, TMEM151A, TMEM154, TMEM160, TMEM178A, TMEM178B, TMEM191C, TMEM255B, TMEM63C, TMEM71, TMEM86B, TMPO, TMPRSS2, TMPRSS5, TNFRSF11B, TNFRSF12A, TNFRSF9, TNFSF10, TNFSF13B, TNFSF15, TNFSF9, TNNI3, TNS3, TP53I13, TPD52L1, TPSG1, TRABD2B, TRAF5, TRAIP, TRANK1, TRIB2, TRIM22, TRIM62, TRNP1, TRO, TRPC1, TRPM5, TRPS1, TRPV4, TSLP, TSPYL5, TTLL2, TTLL6, TTLL7, TTR, TUBA8, TUSC3, TXK, TYMS, TYW1B, UBE2B, UBE2C, UBE2QL1, UBE2T, UCN3, UCP2, UFSP1, UGT1A10, UGT2A3, UGT2B10, UGT2B11, UHRF1, UNC13A, UNC5A, UNC5C, UNC93A, UPK3B, USP18, VASH1, VASN, VAT1L, VGF, VGLL3, VPS13B, VSIG10L, VSIG2, VSIR, VSNL1, VSTM2L, VTN, WASF3, WBP1, WDHD1, WDR45, WDR62, WDR76, WDR91, WIF1, WIPF1, WIPI1, WNK2, WNT11, WNT7A, WNT9A, WSCD1, XAF1, XDH, XK, XKR8, XRCC2, XRCC4, YBX2, YPEL2, ZBP1, ZBTB2, ZBTB46, ZCCHC18, ZDHHC24, ZFHX4, ZFPM1, ZFYVE16, ZG16B, ZIC1, ZNF101, ZNF117, ZNF154, ZNF185, ZNF239, ZNF257, ZNF300, ZNF367, ZNF415, ZNF423, ZNF431, ZNF469, ZNF486, ZNF530, ZNF532, ZNF600, ZNF618, ZNF682, ZNF703, ZNF724, ZNF726, ZNF732, ZNF737, ZNF85, ZNF860, ZNF888, ZNF90, ZNF93, ZPLD1, ZSCAN18, ZWINT
Column: HEP-73-247-s012.xlsx-IHBD_NO_CHIR_vs_EHBD_Organoids-Gene_name
Caption: both IHBD_NO CHIR and EHBD organoids compared to IHBD_CHIR organoids (Fig. 7C; Supporting File **S9**)  File S9  Click here for additional data file

Genes (607): A2M, A4GNT, ABHD14B, ACMSD, ACOT13, ACSM1, ACSM3, ADAMTS12, ADARB2, ADGRL3, ADH1A, ADH1C, ADH6, ADPRM, AGMO, AGT, ALB, ALDH1B1, ALDH1L1, ALKBH7, ALOX5AP, AMACR, AMBP, ANGPTL1, ANPEP, ANXA6, ANXA9, APCDD1, APCS, APOBEC3G, ARSL, ASGR1, ASGR2, ATP5F1D, ATP5MC1, ATP5MG, ATP5PF, ATP5PO, ATP8B2, AZGP1, B3GNT8, BACC1, BAMBI, BATF3, BCL2A1, BEST1, BMX, BNIP3, BOLA3, BPIFB1, BPIFB2, BST2, C11orf52, C12orf57, C14orf132, C1QTNF5, C1R, C1S, C2, C3, C4A, C4B, C4BPA, C6, C7, C8A, CA2, CALCA, CAMK1D, CAPN6, CARD16, CASP1, CATSPERG, CCDC121, CCDC152, CCDC3, CCL2, CCL28, CCL8, CCN4, CCR6, CD248, CD40, CD74, CDH11, CDH13, CEBPD, CERS4, CFAP68, CFTR, CHCHD10, CHGA, CHRDL2, CHST9, CIB2, CIMAP1B, CISD1, CITED4, CKLF, CLCNKA, CLDN10, CLDN14, CLDN3, CLEC2B, CLIC6, CLTRN, CLU, CMC4, CNIH3, CNN1, CNPY2, CNPY3, COA3, COL14A1, COL15A1, COL1A1, COL1A2, COL22A1, COL3A1, COL5A1, COL5A2, COL6A2, COL6A3, COL9A2, COLEC10, COX4I1, COX5A, COX5B, COX6B1, COX6C, COX7A2, COX7B, COX7C, COXFA4L3, CP, CPB2, CPQ, CPVL, CRYAB, CSF1, CSGALNACT1, CTHRC1, CTNND2, CTSC, CTSS, CTXND1, CX3CL1, CXCL11, CXCL13, CXCL6, CYB5A, CYCS, CYGB, CYP2C8, CYP7B1, DBI, DCDC2, DCN, DDO, DDT, DEFB1, DENND2A, DEPP1, DHRS13, DHRS4L2, DHRS7, DNAJC12, DNAJC4, DNALI1, DNPH1, DOK5, DPP4, DPYS, DUSP23, DYNLRB2, ECI1, EDNRB, EIF3K, ELMO1, EMILIN1, ENPP2, ERICH5, ESRRA, F11, F5, FAM162A, FAM174C, FAM229B, FAM3B, FAM3D, FAM47E-STBD1, FAP, FAU, FCGR2A, FEZ1, FFAR4, FGF7, FGFR2, FGGY, FGL2, FHL1, FHOD3, FIBIN, FKBP10, FLT3LG, FN1, FOXF1, FRY, FTH1, FTL, FUNDC2, FUT6, FXYD2, FXYD6, FXYD6-FXYD2, FYB1, FZD1, GABARAP, GABRB1, GADD45G, GAS2, GATM, GBP2, GC, GDF15, GDNF, GFER, GFRA1, GGT5, GGT6, GLP1R, GLYATL2, GMPR, GNG7, GPD1, GPR176, GPR37, GPRC5B, GREM2, GRID1, GUCY1A1, GYPC, HAAO, HABP2, HAO1, HCK, HEPACAM2, HGF, HHEX, HINT1, HLA-DOA, HLF, HMOX1, HNMT, HOMER2, HSD3B7, HSPB1, HSPE1, HTATIP2, HUNK, ICAM1, IFI30, IFI35, IFITM3, IFNAR2, IGFBP2, IGFBP7, IL1A, IL1B, IL1R1, IL1RAPL2, IL24, IL27RA, IL32, IL6, INHBA, INSYN1, IRAG2, IRX2, ISOC2, ITGA11, ITIH2, ITPRID1, JUN, KBTBD3, KCNB1, KCNJ15, KCNJ16, KCNJ4, KCNJ8, KIT, KLHDC7B, KLKB1, KRT5, KRT6B, L3MBTL4, LAGE3, LAMC3, LCN2, LDHD, LGALS3, LIPC, LMO2, LOC730098, LOX, LRG1, LRMDA, LRRC19, LRRC36, LTB, LTC4S, LTF, LY96, LYSMD2, LYZ, MACROD1, MAF, MAGIX, MARCHF3, MASP1, MCRIP2, MDP1, MESP1, MICOS13, MILR1, MMP12, MMP2, MMP3, MMP7, MORN3, MPC2, MRAS, MRPL15, MRPL23, MRPS12, MRPS24, MT1F, MT3, MTFP1, MUC6, MUC7, MZT2B, N4BP2L1, NCALD, NCF4, NCMAP, NDRG2, NDUFA1, NDUFA13, NDUFA8, NDUFAF4, NDUFB10, NDUFB11, NDUFB5, NDUFB6, NDUFB7, NDUFC1, NDUFS3, NDUFS4, NEFM, NENF, NFATC1, NFKBIE, NINJ1, NLRP11, NMB, NME2, NME9, NNMT, NOP53, NOX4, NOXO1, NPM3, NPTX1, NR1H4, NRAP, NUPR1, ODAM, OGDHL, OLFM2, ONECUT1, OR51E1, P2RX4, PACRG, PAK5, PALMD, PAPPA, PBLD, PCDH18, PCDHB9, PDGFA, PDGFD, PDGFRL, PDPN, PDZK1IP1, PEG3, PFDN5, PHYHIPL, PIGR, PIH1D2, PINLYP, PIP, PLA1A, PLA2G4C, PLCXD3, PLEKHS1, PLPPR4, PMVK, PNCK, POSTN, PPA1, PPIF, PRDX4, PROM1, PSMB10, PTN, PTP4A3, PTPRN2, PTX3, QPCT, RAB3IL1, RARRES2, RASD1, RASSF10, RBP4, REG1A, REG3A, RELN, RETREG1, RGN, RGS13, RHOV, RIIAD1, RINL, RNASE7, RORC, RPL10, RPL10A, RPL12, RPL13, RPL13A, RPL17, RPL18A, RPL21, RPL23, RPL24, RPL26, RPL27, RPL27A, RPL30, RPL31, RPL32, RPL34, RPL35, RPL35A, RPL36A, RPL37, RPL37A, RPL38, RPL39, RPL41, RPL9, RPLP2, RPS10, RPS11, RPS12, RPS13, RPS14, RPS15A, RPS16, RPS18, RPS19, RPS21, RPS27A, RPS28, RPS3A, RPS4X, RPS5, RPS6, RPS8, RPS9, RRAGD, RTN4RL2, RUBCNL, SAA1, SAA2, SAA2-SAA4, SCG3, SCGB2A1, SEC14L4, SELENOM, SELENOP, SERF2, SERPINA3, SERPINA4, SERPINA5, SERPINA6, SERPING1, SHC2, SIRT4, SLC15A3, SLC16A11, SLC17A1, SLC19A3, SLC22A9, SLC24A3, SLC28A1, SLC43A3, SLC5A1, SLC6A1, SLCO3A1, SMCO4, SMIM1, SNRPN, SNX3, SOCS1, SOD3, SORCS2, SOX12, SOX2, SPAG6, SPARC, SPIB, SPINK1, SPON2, SPP1, SPR, SQSTM1, SRD5A3, SSBP2, SSC4D, ST3GAL2, STBD1, STX8, STXBP6, SUGCT, SULT1C4, SVBP, SYNGR1, TATDN1, TCEA3, TCF21, TCN1, TEK, THAP4, TIMP1, TIMP3, TINAG, TMEFF2, TMEM100, TMEM141, TMEM150C, TMEM171, TMEM176A, TMEM176B, TMEM213, TMEM37, TMEM38A, TMEM98, TMX4, TNFSF10, TNFSF11, TNFSF12, TNFSF13, TOMM22, TOMM7, TPD52L1, TPT1, TRIL, TRPM8, TRPV4, TSHZ3, TSPAN10, TTR, TUBB2B, TWIST1, TXNDC15, TYMP, UBD, UBE2L6, UBE3D, UGT1A6, UGT2A3, UNC5A, UQCR11, UQCRB, USE1, USP2, VAV3, VCAM1, VEGFB, VIM, VKORC1, VNN2, VSNL1, VTCN1, VWA2, WFDC2, WNT5A, XDH, YBEY, ZNF277, ZNF454, ZNF524, ZNF581, ZNF593, ZNF593OS
Column: HEP-73-247-s012.xlsx-Genes_upreg_in_IHBD_CHIR-612_Genes_upregulated_in_IHBD_CHIR_organoids_compared_to_both_IHBD_NO_CHIR_and_EHBD_organoids
Caption: both IHBD_NO CHIR and EHBD organoids compared to IHBD_CHIR organoids (Fig. 7C; Supporting File **S9**)  File S9  Click here for additional data file

Genes (606): A2M, A4GNT, ABHD14B, ACMSD, ACOT13, ACSM1, ACSM3, ADAMTS12, ADARB2, ADGRL3, ADH1A, ADH1C, ADH6, ADPRM, AGMO, AGT, ALB, ALDH1B1, ALDH1L1, ALKBH7, ALOX5AP, AMACR, AMBP, ANGPTL1, ANPEP, ANXA6, ANXA9, APCDD1, APCS, APOBEC3G, ARSL, ASGR1, ASGR2, ATP5F1D, ATP5MC1, ATP5MG, ATP5PF, ATP5PO, ATP8B2, AZGP1, B3GNT8, BACC1, BAMBI, BATF3, BCL2A1, BEST1, BMX, BNIP3, BOLA3, BPIFB1, BPIFB2, BST2, C11orf52, C12orf57, C14orf132, C1QTNF5, C1R, C1S, C2, C3, C4A, C4B, C4BPA, C6, C7, C8A, CA2, CALCA, CAMK1D, CAPN6, CARD16, CASP1, CATSPERG, CCDC121, CCDC152, CCDC3, CCL2, CCL28, CCL8, CCN4, CCR6, CD248, CD40, CD74, CDH11, CDH13, CEBPD, CERS4, CFAP68, CFTR, CHCHD10, CHGA, CHRDL2, CHST9, CIB2, CIMAP1B, CISD1, CITED4, CKLF, CLCNKA, CLDN10, CLDN14, CLDN3, CLEC2B, CLIC6, CLTRN, CLU, CMC4, CNIH3, CNN1, CNPY2, CNPY3, COA3, COL14A1, COL15A1, COL1A1, COL1A2, COL22A1, COL3A1, COL5A1, COL5A2, COL6A2, COL6A3, COL9A2, COLEC10, COX4I1, COX5A, COX5B, COX6B1, COX6C, COX7A2, COX7B, COX7C, COXFA4L3, CP, CPB2, CPQ, CPVL, CRYAB, CSF1, CSGALNACT1, CTHRC1, CTNND2, CTSC, CTSS, CTXND1, CX3CL1, CXCL11, CXCL13, CXCL6, CYB5A, CYCS, CYGB, CYP2C8, CYP7B1, DBI, DCDC2, DCN, DDO, DDT, DEFB1, DENND2A, DEPP1, DHRS13, DHRS4L2, DHRS7, DNAJC12, DNAJC4, DNALI1, DNPH1, DOK5, DPP4, DPYS, DUSP23, DYNLRB2, ECI1, EDNRB, EIF3K, ELMO1, EMILIN1, ENPP2, ERICH5, ESRRA, F11, F5, FAM162A, FAM174C, FAM229B, FAM3B, FAM3D, FAM47E-STBD1, FAP, FAU, FCGR2A, FEZ1, FFAR4, FGF7, FGFR2, FGGY, FGL2, FHL1, FHOD3, FIBIN, FKBP10, FLT3LG, FN1, FOXF1, FRY, FTH1, FTL, FUNDC2, FUT6, FXYD2, FXYD6, FXYD6-FXYD2, FYB1, FZD1, GABARAP, GABRB1, GADD45G, GAS2, GATM, GBP2, GC, GDF15, GDNF, GFER, GFRA1, GGT5, GGT6, GLP1R, GLYATL2, GMPR, GNG7, GPD1, GPR176, GPR37, GPRC5B, GREM2, GRID1, GUCY1A1, GYPC, HAAO, HABP2, HAO1, HCK, HEPACAM2, HGF, HHEX, HINT1, HLA-DOA, HLF, HMOX1, HNMT, HOMER2, HSD3B7, HSPB1, HSPE1, HTATIP2, HUNK, ICAM1, IFI30, IFI35, IFITM3, IFNAR2, IGFBP2, IGFBP7, IL1A, IL1B, IL1R1, IL1RAPL2, IL24, IL27RA, IL32, IL6, INHBA, INSYN1, IRAG2, IRX2, ISOC2, ITGA11, ITIH2, ITPRID1, JUN, KBTBD3, KCNB1, KCNJ15, KCNJ16, KCNJ4, KCNJ8, KIT, KLHDC7B, KLKB1, KRT5, KRT6B, L3MBTL4, LAGE3, LAMC3, LCN2, LDHD, LGALS3, LIPC, LMO2, LOX, LRG1, LRMDA, LRRC19, LRRC36, LTB, LTC4S, LTF, LY96, LYSMD2, LYZ, MACROD1, MAF, MAGIX, MARCHF3, MASP1, MCRIP2, MDP1, MESP1, MICOS13, MILR1, MMP12, MMP2, MMP3, MMP7, MORN3, MPC2, MRAS, MRPL15, MRPL23, MRPS12, MRPS24, MT1F, MT3, MTFP1, MUC6, MUC7, MZT2B, N4BP2L1, NCALD, NCF4, NCMAP, NDRG2, NDUFA1, NDUFA13, NDUFA8, NDUFAF4, NDUFB10, NDUFB11, NDUFB5, NDUFB6, NDUFB7, NDUFC1, NDUFS3, NDUFS4, NEFM, NENF, NFATC1, NFKBIE, NINJ1, NLRP11, NMB, NME2, NME9, NNMT, NOP53, NOX4, NOXO1, NPM3, NPTX1, NR1H4, NRAP, NUPR1, ODAM, OGDHL, OLFM2, ONECUT1, OR51E1, P2RX4, PACRG, PAK5, PALMD, PAPPA, PBLD, PCDH18, PCDHB9, PDGFA, PDGFD, PDGFRL, PDPN, PDZK1IP1, PEG3, PFDN5, PHYHIPL, PIGR, PIH1D2, PINLYP, PIP, PLA1A, PLA2G4C, PLCXD3, PLEKHS1, PLPPR4, PMVK, PNCK, POSTN, PPA1, PPIF, PRDX4, PROM1, PSMB10, PTN, PTP4A3, PTPRN2, PTX3, QPCT, RAB3IL1, RARRES2, RASD1, RASSF10, RBP4, REG1A, REG3A, RELN, RETREG1, RGN, RGS13, RHOV, RIIAD1, RINL, RNASE7, RORC, RPL10, RPL10A, RPL12, RPL13, RPL13A, RPL17, RPL18A, RPL21, RPL23, RPL24, RPL26, RPL27, RPL27A, RPL30, RPL31, RPL32, RPL34, RPL35, RPL35A, RPL36A, RPL37, RPL37A, RPL38, RPL39, RPL41, RPL9, RPLP2, RPS10, RPS11, RPS12, RPS13, RPS14, RPS15A, RPS16, RPS18, RPS19, RPS21, RPS27A, RPS28, RPS3A, RPS4X, RPS5, RPS6, RPS8, RPS9, RRAGD, RTN4RL2, RUBCNL, SAA1, SAA2, SAA2-SAA4, SCG3, SCGB2A1, SEC14L4, SELENOM, SELENOP, SERF2, SERPINA3, SERPINA4, SERPINA5, SERPINA6, SERPING1, SHC2, SIRT4, SLC15A3, SLC16A11, SLC17A1, SLC19A3, SLC22A9, SLC24A3, SLC28A1, SLC43A3, SLC5A1, SLC6A1, SLCO3A1, SMCO4, SMIM1, SNRPN, SNX3, SOCS1, SOD2, SOD3, SORCS2, SOX12, SOX2, SPAG6, SPARC, SPIB, SPINK1, SPON2, SPP1, SPR, SQSTM1, SRD5A3, SSBP2, SSC4D, ST3GAL2, STBD1, STX8, STXBP6, SUGCT, SULT1C4, SVBP, SYNGR1, TATDN1, TCEA3, TCF21, TCN1, TEK, THAP4, TIMP1, TIMP3, TINAG, TMEFF2, TMEM100, TMEM141, TMEM150C, TMEM171, TMEM176A, TMEM176B, TMEM213, TMEM37, TMEM38A, TMEM98, TMX4, TNFSF10, TNFSF11, TNFSF12, TNFSF13, TOMM22, TOMM7, TPD52L1, TPT1, TRIL, TRPM8, TRPV4, TSHZ3, TSPAN10, TTR, TUBB2B, TWIST1, TXNDC15, TYMP, UBD, UBE2L6, UBE3D, UGT1A6, UGT2A3, UNC5A, UQCR11, UQCRB, USE1, USP2, VAV3, VCAM1, VEGFB, VIM, VKORC1, VNN2, VSNL1, VTCN1, VWA2, WFDC2, WNT5A, XDH, YBEY, ZNF277, ZNF454, ZNF524, ZNF581, ZNF593
Column: HEP-73-247-s012.xlsx-Genes_upreg_in_IHBD_CHIR-Unnamed_1
Caption: both IHBD_NO CHIR and EHBD organoids compared to IHBD_CHIR organoids (Fig. 7C; Supporting File **S9**)  File S9  Click here for additional data file

Genes (527): ABCA7, ABCB5, ABCC1, ABHD12B, ABHD2, ABO, ABTB3, ACACA, ACBD7, ACIN1, ACLY, ACOT11, ACSS2, ACVR1C, ADAMTS20, ADAMTS7, ADAMTSL3, ADCY6, ADIPOQ, AFF1, AFF4, AGAP6, ALS2CL, ANK1, ANKRD36C, ANKRD52, ANKRD61, ANO1, ANXA10, AP4E1, ARAP2, ARAP3, AREL1, ARGLU1, ARHGAP23, ASAP1, ASXL2, ATAD5, ATCAY, ATP2B3, AUNIP, AUTS2, B3GALT5, B3GAT2, B3GNT7, BDNF, BGLAP, BLK, BLM, BMP2K, BMP8B, BRCA1, BRICD5, BRIP1, BTAF1, C1orf105, C21orf58, CABP4, CACNA1E, CALB1, CAPN8, CAPN9, CAPRIN2, CARNS1, CATSPERH, CCDC14, CCHCR1, CCND1, CCNF, CCNL1, CCNL2, CCP110, CD22, CD300A, CDCA2, CDCA3, CDCA8, CDH12, CDH17, CDK6, CDX2, CEACAM6, CEACAM8, CENATAC, CENPI, CEP85, CES4A, CFAP44, CHAD, CHTF18, CIBAR2, CKAP2L, CLEC4M, CLIC2, CLIC3, CLIC5, CNKSR1, CNKSR2, CNOT6, COL17A1, COL28A1, COL4A3, COX6B2, CPT1B, CRACDL, CREBZF, CRYGS, CYBRD1, CYP2S1, CYP46A1, CYP4F3, CYTH3, DCBLD2, DCLK1, DDHD1, DDI2, DDX17, DENND3, DEPDC1, DEPDC1B, DGKD, DGKH, DICER1, DKK4, DLGAP1, DNA2, DNAH1, DNAH17, DOCK5, DOCK9, DOP1B, DPF3, DPH7, DPP8, DUOX1, DUSP18, EBLN2, EDAR, EEA1, EHBP1L1, EMB, EME2, EML6, EMP1, ENGASE, ENTPD4, EPHA10, EPHA2, EPHA4, EPS8L3, ESCO2, ESRP2, EVPL, F3, FABP5, FAM111A, FAM131B, FAM227A, FAR1, FAT1, FBLN2, FCHSD1, FER, FER1L6, FGD6, FGF18, FGFBP1, FLI1, FLRT1, FOXC2, FOXJ2, FSTL4, FUT7, GABBR1, GABRE, GAN, GCSAM, GEN1, GIPR, GJB3, GLB1L2, GLI2, GOLGA8A, GOLGA8B, GPA33, GPAM, GPC2, GPR35, GPR83, GREB1L, GRIP2, GSE1, H2BC9, HAUS6, HEPH, HHLA1, HIGD1B, HMGA2, HMGCR, HMGCS1, HMMR, HP1BP3, HR, HRH1, HS3ST5, HSPG2, HYCC1, ID4, IFNE, IL22RA1, INCENP, IQGAP3, ITGB1BP2, ITGB4, ITPK1, ITPRIP, KCNJ10, KCNV1, KCTD15, KIAA1755, KIAA1958, KIF14, KIF18B, KIF20B, KIF23, KIF26A, KL, KLF7, KLHL17, KLK10, KLK11, KLK13, KLK7, KNL1, KNSTRN, KRT18, L3HYPDH, L3MBTL1, LCOR, LDLR, LDLRAD4, LENG8, LGR4, LHX4, LINGO2, LMO7, LMTK1, LPAR5, LPIN1, LRP8, LRRC37A, LRRC39, LRRK1, LSS, LUZP2, LY6G5B, MALL, MAP3K3, MAPK8IP3, MASP2, MBOAT2, MDM4, MED13L, MEF2C, MFAP5, MICAL2, MIDEAS, MMEL1, MMRN2, MROH7, MRTFB, MSLN, MST1R, MTCL2, MTMR11, MTUS2, MUC17, MUCL3, MXRA5, MYH11, MYO15B, MYO1A, MYO5C, MYOF, MYOM1, MYSM1, NAA16, NBEAL1, NBEAL2, NCAPD3, NELL2, NFAT5, NFATC2IP, NHS, NIPAL1, NKTR, NMU, NNAT, NPIPB2, NPIPB4, NPIPB5, NPIPB9, NPY1R, NPY4R2, NR1I2, NRP2, NTSR1, NUP210, NUTM1, OGA, OGT, OR52B2, OSBPL3, OSBPL7, OTOP3, OTUD3, PABPC1L, PAN2, PAQR6, PARPBP, PCNT, PCSK9, PEAR1, PELI2, PHACTR2, PHACTR3, PHIP, PHLPP1, PHLPP2, PHYHIP, PIAS3, PIK3C2B, PIKFYVE, PILRB, PITPNM3, PJVK, PLAC8, PLCE1, PLCG1, PLCH2, PLCXD1, PLEC, PLEKHA7, PLK1, PLK4, PNISR, POC1A, PODXL, POGZ, POLE, POMK, PPL, PPP1R12B, PPP2R2C, PRDM15, PRICKLE2, PRICKLE4, PRPF38B, PRPF39, PSG11, PSG7, PTK6, PTPN13, PTPN14, PTPRS, PVRIG, PXN, RAB3B, RALGPS2, RANBP2, RAPGEF2, RAPGEFL1, RASAL2, RBM14-RBM4, RBM6, RBP5, REC8, REEP1, RGPD8, RGS11, RLBP1, RNF207, RNPC3, ROCK1, RPS6KL1, RSKR, RSRP1, RTEL1, RUBCN, RUMY3, SACK1A, SAMD5, SAP25, SCART1, SCD, SCNN1A, SEC31B, SEMA3A, SEMA3C, SEMA3F, SEMA5A, SEMA6B, SERPINB9, SFXN3, SGO1, SH2D1B, SHISAL2A, SKA1, SKI, SKP2, SLC12A6, SLC15A1, SLC16A5, SLC17A7, SLC25A27, SLC25A36, SLC26A6, SLC2A3, SLC38A2, SLC5A3, SLC5A5, SMAD7, SMC1B, SMC4, SMCHD1, SMIM5, SMPD3, SNTB2, SNX22, SOS1, SOX17, SPAG17, SPATA46, SPC25, SPDL1, SPIN2A, SPINK4, SPOCK2, SPRED3, ST3GAL6, ST6GALNAC1, ST8SIA1, STAG3, STK10, STK17B, STK36, STON2, STRIP2, STX16, STX17, SUGP2, SULT1A3, SULT2B1, SYT9, TASOR2, TBC1D3B, TBX18, TBX3, TDRD6, TEAD1, TERB1, TGM1, THOC2, TIA1, TIAM1, TICRR, TIMP4, TLE3, TMC7, TMCC3, TMEM169, TMEM266, TMOD1, TMPPE, TMSB15C, TMTC3, TNFRSF25, TNK2, TNNI2, TOM1L2, TOP3B, TP73, TRPM4, TSPAN19, TSSK4, TTLL10, TTLL6, UACA, UBN2, UBR3, UGT8, UHRF2, UPK1B, USP44, USP45, UST, UVSSA, VANGL1, VCAN, VIL1, VIPR1, VPS13A, VSTM5, VXN, WDR62, WNT10B, WNT7A, WSB1, XRCC2, XRCC3, YJEFN3, YTHDC2, ZBED2, ZBED6, ZBTB20, ZBTB8B, ZC3H12B, ZDHHC20, ZFC3H1, ZGRF1, ZNF169, ZNF185, ZNF224, ZNF440, ZNF451, ZNF488, ZNF772
Column: HEP-73-247-s012.xlsx-Genes_down_in_IHBD_CHIR-544_Genes_upregulated_in_both_IHBD_NO_CHIR_and_EHBD_organoids_when_compared_to_IHBD_CHIR_organoids
Caption: both IHBD_NO CHIR and EHBD organoids compared to IHBD_CHIR organoids (Fig. 7C; Supporting File **S9**)  File S9  Click here for additional data file

Genes (528): ABCA7, ABCB5, ABCC1, ABHD12B, ABHD2, ABO, ABTB3, ACACA, ACBD7, ACIN1, ACLY, ACOT11, ACSS2, ACVR1C, ADAMTS20, ADAMTS7, ADAMTSL3, ADCY6, ADIPOQ, AFF1, AFF4, AGAP6, ALS2CL, ANK1, ANKRD36C, ANKRD52, ANKRD61, ANO1, ANXA10, AP4E1, ARAP2, ARAP3, AREL1, ARGLU1, ARHGAP23, ASAP1, ASXL2, ATAD5, ATCAY, ATP2B3, AUNIP, AUTS2, B3GALT5, B3GAT2, B3GNT7, BDNF, BGLAP, BLK, BLM, BMP2K, BMP8B, BRCA1, BRICD5, BRIP1, BTAF1, C1orf105, C21orf58, CABP4, CACNA1E, CALB1, CAPN8, CAPN9, CAPRIN2, CARNS1, CATSPERH, CCDC14, CCHCR1, CCND1, CCNF, CCNL1, CCNL2, CCP110, CD22, CD300A, CDCA2, CDCA3, CDCA8, CDH12, CDH17, CDK6, CDX2, CEACAM6, CEACAM8, CENATAC, CENPI, CEP85, CES4A, CFAP44, CHAD, CHTF18, CIBAR2, CKAP2L, CLEC4M, CLIC2, CLIC3, CLIC5, CNKSR1, CNKSR2, CNOT6, COL17A1, COL28A1, COL4A3, COX6B2, CPT1B, CRACDL, CREBZF, CRYGS, CYBRD1, CYP2S1, CYP46A1, CYP4F3, CYTH3, DCBLD2, DCLK1, DDHD1, DDI2, DDX17, DENND3, DEPDC1, DEPDC1B, DGKD, DGKH, DICER1, DKK4, DLGAP1, DNA2, DNAH1, DNAH17, DOCK5, DOCK9, DOP1B, DPF3, DPH7, DPP8, DUOX1, DUSP18, EBLN2, EDAR, EEA1, EHBP1L1, EMB, EME2, EML6, EMP1, ENGASE, ENTPD4, EPHA10, EPHA2, EPHA4, EPS8L3, ESCO2, ESRP2, EVPL, F3, FABP5, FAM111A, FAM131B, FAM227A, FAR1, FAT1, FBLN2, FCHSD1, FER, FER1L6, FGD6, FGF18, FGFBP1, FLI1, FLRT1, FOXC2, FOXJ2, FSTL4, FUT7, GABBR1, GABRE, GAN, GCSAM, GEN1, GIPR, GJB3, GLB1L2, GLI2, GOLGA8A, GOLGA8B, GPA33, GPAM, GPC2, GPR35, GPR83, GREB1L, GRIP2, GSE1, H2BC9, HAUS6, HEPH, HHLA1, HIGD1B, HMGA2, HMGCR, HMGCS1, HMMR, HP1BP3, HR, HRH1, HS3ST5, HSPG2, HYCC1, ID4, IFNE, IL22RA1, INCENP, IQGAP3, ITGB1BP2, ITGB4, ITPK1, ITPRIP, KCNJ10, KCNV1, KCTD15, KIAA1755, KIAA1958, KIF14, KIF18B, KIF20B, KIF23, KIF26A, KL, KLF7, KLHL17, KLK10, KLK11, KLK13, KLK7, KNL1, KNSTRN, KRT18, L3HYPDH, L3MBTL1, LCOR, LDLR, LDLRAD4, LENG8, LGR4, LHX4, LINGO2, LMO7, LMTK1, LPAR5, LPIN1, LRP8, LRRC37A, LRRC39, LRRK1, LSS, LUZP2, LY6G5B, MALL, MAP3K3, MAPK8IP3, MASP2, MBOAT2, MDM4, MED13L, MEF2C, MFAP5, MICAL2, MIDEAS, MMEL1, MMRN2, MROH7, MRTFB, MSLN, MST1R, MTCL2, MTMR11, MTUS2, MUC17, MUCL3, MXRA5, MYH11, MYO15B, MYO18A, MYO1A, MYO5C, MYOF, MYOM1, MYSM1, NAA16, NBEAL1, NBEAL2, NCAPD3, NELL2, NFAT5, NFATC2IP, NHS, NIPAL1, NKTR, NMU, NNAT, NPIPB2, NPIPB4, NPIPB5, NPIPB9, NPY1R, NPY4R2, NR1I2, NRP2, NTSR1, NUP210, NUTM1, OGA, OGT, OR52B2, OSBPL3, OSBPL7, OTOP3, OTUD3, PABPC1L, PAN2, PAQR6, PARPBP, PCNT, PCSK9, PEAR1, PELI2, PHACTR2, PHACTR3, PHIP, PHLPP1, PHLPP2, PHYHIP, PIAS3, PIK3C2B, PIKFYVE, PILRB, PITPNM3, PJVK, PLAC8, PLCE1, PLCG1, PLCH2, PLCXD1, PLEC, PLEKHA7, PLK1, PLK4, PNISR, POC1A, PODXL, POGZ, POLE, POMK, PPL, PPP1R12B, PPP2R2C, PRDM15, PRICKLE2, PRICKLE4, PRPF38B, PRPF39, PSG11, PSG7, PTK6, PTPN13, PTPN14, PTPRS, PVRIG, PXN, RAB3B, RALGPS2, RANBP2, RAPGEF2, RAPGEFL1, RASAL2, RBM14-RBM4, RBM6, RBP5, REC8, REEP1, RGPD8, RGS11, RLBP1, RNF207, RNPC3, ROCK1, RPS6KL1, RSKR, RSRP1, RTEL1, RUBCN, RUMY3, SACK1A, SAMD5, SAP25, SCART1, SCD, SCNN1A, SEC31B, SEMA3A, SEMA3C, SEMA3F, SEMA5A, SEMA6B, SERPINB9, SFXN3, SGO1, SH2D1B, SHISAL2A, SKA1, SKI, SKP2, SLC12A6, SLC15A1, SLC16A5, SLC17A7, SLC25A27, SLC25A36, SLC26A6, SLC2A3, SLC38A2, SLC5A3, SLC5A5, SMAD7, SMC1B, SMC4, SMCHD1, SMIM5, SMPD3, SNTB2, SNX22, SOS1, SOX17, SPAG17, SPATA46, SPC25, SPDL1, SPIN2A, SPINK4, SPOCK2, SPRED3, ST3GAL6, ST6GALNAC1, ST8SIA1, STAG3, STK10, STK17B, STK36, STON2, STRIP2, STX16, STX17, SUGP2, SULT1A3, SULT2B1, SYT9, TASOR2, TBC1D3B, TBX18, TBX3, TDRD6, TEAD1, TERB1, TGM1, THOC2, TIA1, TIAM1, TICRR, TIMP4, TLE3, TMC7, TMCC3, TMEM169, TMEM266, TMOD1, TMPPE, TMSB15B, TMTC3, TNFRSF25, TNK2, TNNI2, TOM1L2, TOP3B, TP73, TRPM4, TSPAN19, TSSK4, TTLL10, TTLL6, UACA, UBN2, UBR3, UGT8, UHRF2, UPK1B, USP44, USP45, UST, UVSSA, VANGL1, VCAN, VIL1, VIPR1, VPS13A, VSTM5, VXN, WDR62, WNT10B, WNT7A, WSB1, XRCC2, XRCC3, YJEFN3, YTHDC2, ZBED2, ZBED6, ZBTB20, ZBTB8B, ZC3H12B, ZDHHC20, ZFC3H1, ZGRF1, ZNF169, ZNF185, ZNF224, ZNF440, ZNF451, ZNF488, ZNF772
Column: HEP-73-247-s012.xlsx-Genes_down_in_IHBD_CHIR-Unnamed_1
Caption: both IHBD_NO CHIR and EHBD organoids compared to IHBD_CHIR organoids (Fig. 7C; Supporting File **S9**)  File S9  Click here for additional data file

Paper: PMC8641381 (part 6 of 6)
